Source: Rummagene, which extracts columns of genes from supplementary tables. Genes are given as human symbols even where the study used another organism, and not in the table's order.

Genes (7): ERCC5, XPC, XPA, ERCC4, DEK, ERCC3, NUMA1
Column: 41420_2025_2823_MOESM1_ESM.pdf-3-Unnamed_0

Genes (6): NUMA1, XPA, ERCC5, ERCC3, ERCC4, XPC
Column: 41420_2025_2823_MOESM1_ESM.pdf-3-Unnamed_1

Genes (6): XPA, XPC, ERCC5, DEK, ERCC4, NUMA1
Column: 41420_2025_2823_MOESM1_ESM.pdf-3-Unnamed_3

Genes (5): NUMA1, XPA, ERCC4, ERCC5, XPC
Column: 41420_2025_2823_MOESM1_ESM.pdf-3-Unnamed_4

Paper: PMC12644609
